Paper: PMC4931044
Source: Rummagene, which extracts columns of genes from supplementary tables. Genes are given as human symbols even where the study used another organism, and not in the table's order.

Column: jhg201612x8.xls-Supplementary_Table_4-Unnamed_7
Caption: Click here for additional data file
Genes (501): ABCA7, ABCB11, ABCB5, ABHD18, ACAD10, ACAN, ACD, ACKR1, ACKR3, ACOXL, ACSM1, ACSM6, ADAMTS15, ADAT1, ADCY4, ADGRV1, ADH1B, AFG2B, AGBL1, AHSA1, ALG10B, ANKRD12, ANP32D, ANXA6, APBB3, APOL3, ARHGAP28, ARHGAP42, ARHGEF26, ARHGEF7, ASCC2, ASH2L, ASTN2, ATG10, ATG2B, ATOSA, ATP1B4, ATP4A, ATP8A2, ATPSCKMT, ATXN2, ATXN3L, BACH2, BBS12, BCKDK, BEST1, BIRC3, BPI, BRAP, BRWD1, BTNL2, C2CD5, C9orf57, CAAP1, CACNA1B, CACNA1G, CACNA1H, CACNA2D4, CALCOCO1, CALCOCO2, CALCR, CAPN11, CARMIL3, CASKIN2, CBLN2, CCDC9B, CCNJ, CD3G, CDH15, CDH5, CDK20, CEACAM18, CEACAM21, CEACAM4, CEBPZ, CEP152, CEP170B, CER1, CFAP53, CFAP61, CFHR2, CH25H, CHAT, CHD4, CHGB, CHMP4A, CHRDL1, CIAO3, CIMIP4, CITED4, CLDN7, CLEC1A, CLEC9A, CLMN, CMYA5, COL1A2, COL6A2, COL6A5, COL8A2, CPNE7, CRBN, CRTAP, CRY2, CTSH, CUX2, CYP11B1, CYP11B2, CYP4Z1, DCTN2, DDX56, DEUP1, DHX33, DIPK2B, DLL1, DMBT1, DMXL1, DNAAF2, DNAAF8, DNAI4, DNAJC13, DNMBP, DNMT3B, DRC1, DRC7, DRD2, DSC1, DUOX1, DUS2, EFCAB12, EIF4A1, ELAPOR1, EME1, EPHB4, EXD2, EXOC3L4, EYA1, F2, F5, FAM110D, FAM171B, FAM181B, FAM187B, FAM209B, FANCA, FANCG, FBLN2, FBN1, FBN2, FDFT1, FERMT1, FHIP1A, FLG, FLG2, FLNB, FLRT1, FN1, FNDC1, FNDC7, FOXRED2, FRMPD1, FRMPD4, FUT1, FUT2, G6PC3, GCC1, GGT1, GIGYF1, GJB2, GLB1, GLI3, GLIPR1L1, GLUD1, GLYATL3, GMPR2, GOLM1, GORASP2, GPATCH1, GPNMB, GPR151, GPR50, GPRC5A, GTF3C6, GTPBP3, H1-10, HADHB, HAGHL, HCFC1, HECTD4, HERC1, HERC2, HHIPL2, HHLA2, HID1, HLA-A, HLA-B, HLA-C, HLA-DPA1, HLA-DPB1, HLA-DQB1, HNRNPCL1, HYAL2, ICE1, IER5L, IFITM3, IFRD2, IFT74, IGSF3, IL17RA, INCENP, INPP5D, INTU, IP6K2, IRAK1, ITGB4, ITGB6, ITIH3, JMJD7-PLA2G4B, KALRN, KDELR2, KDM6B, KEAP1, KIF17, KIF1A, KIFC2, KIR3DL3, KNL1, KRT72, KSR1, LAMA1, LAMA3, LAMB3, LARGE2, LARP4, LGI2, LIFR, LILRA1, LILRA3, LILRA6, LILRB2, LIMD1, LOXL2, LOXL3, LPIN3, LRP4, LRPPRC, LRRC47, LRWD1, LTN1, MADD, MAGEB16, MAGEC3, MAGEE2, MAN2A1, MAN2A2, MAP3K19, MAP3K20, MAP9, MAPKBP1, MBD1, MBD4, MC1R, MCC, MCM2, MDN1, MEOX2, MFSD12, MINAR1, MKRN2, MMP17, MNMIP1, MPHOSPH10, MRPL37, MRPL4, MTA1, MTCL3, MTFR1, MYBBP1A, MYH15, MYL5, MYLK, MYO5C, MYOF, N4BP2, NAV2, NCKAP5L, NECTIN3, NIN, NLRC5, NLRP6, NMRAL1, NOC4L, NOX3, NRG1, NT5DC3, NTN1, NYNRIN, OAF, OBSCN, OCA2, ODAD2, OR13C5, OR1B1, OR1N2, OR4K1, OR4K5, OR51A7, OR51I1, OR51Q1, OR52H1, OR5H2, OR6V1, OR8S1, ORAI2, OSBPL10, OTOA, PABPC4L, PAH, PALM, PASK, PCDH15, PDCD1, PDHX, PEG3, PEX16, PGAM5, PHF21A, PIGZ, PIN4, PKD2L1, PKN1, PLCB3, PLEC, PLEKHO2, PLK4, PLSCR3, PLXDC2, PLXNB3, PLXND1, PNPLA5, POGZ, POMC, POTEC, PPIA, PPP1R26, PPP1R3A, PPP2R2A, PRC1, PRCP, PRDM7, PRKN, PRM3, PRTG, PRUNE1, PSD3, PTCHD3, QDPR, QPCT, QRFP, QRICH2, QSOX1, RAB3IL1, RAMP1, RASSF1, RASSF8, RBM15, RBM3, RC3H2, RHOT2, RPGR, RPS4X, RPUSD4, RRP7A, RTL5, RTL9, RTP5, RYR1, SACS, SAMD15, SBF1, SCARB1, SCNN1D, SDC3, SEMA3B, SEMA3F, SETX, SFT2D1, SHANK1, SHCBP1, SIGLEC11, SIGLEC5, SIPA1L2, SIT1, SLC12A9, SLC22A14, SLC28A1, SLC2A9, SLC37A1, SLC7A2, SLC7A4, SLITRK2, SMYD2, SNX7, SORCS2, SPATA2, SPATA31C2, SPEM2, SPIB, SPMAP2, SPNS3, SPPL2B, SPRR2D, SPTBN5, SRMS, SRPRA, SRRM2, SRSF4, STAB1, STAP1, STRIP2, STXBP3, SYMPK, SYTL3, TACC2, TACR2, TANGO6, TARBP1, TAS2R1, TAS2R30, TAS2R50, TASOR2, TATDN2, TBXA2R, TCF3, TCTN2, TELO2, TENT5D, TFAP2E, THOC1, THOC5, TLR8, TMEM150B, TMEM161B, TMEM187, TMEM231, TNC, TNFRSF10A, TNK2, TNN, TNRC18, TRAF3IP3, TRIML2, TRPV3, TRUB1, TSEN54, TSFM, TSPAN32, TTC23L, TTC7A, TTLL1, TTLL4, TTN, TYW3, UBXN11, UNC13A, UNC45B, USP29, USP42, USP43, UTP20, UTRN, VAV2, VWA5B1, WDFY4, WDR27, WDR43, WDR90, WNT16, WWOX, XRCC4, YIPF2, ZAN, ZBTB42, ZBTB43, ZBTB49, ZFHX3, ZFHX4, ZIM3, ZNF140, ZNF251, ZNF35, ZNF490, ZNF518A, ZNF573, ZNF594, ZNF668, ZNF707, ZNF74, ZNF768, ZNF804B, ZNF808, ZNF90
